Gene lists read by software from the paper's tables and supplementary files (Rummagene). Names were converted to human gene symbols, whatever the organism studied; row order is not kept.

Genes (14): CCL17, CCL19, CCL2, CCL21, CCL3, CSF3, IFNB1, IL11, IL16, IL1A, IL5, IL6, LIF, TIMP1
Column: 12931_2024_2786_MOESM1_ESM.docx-0-Unnamed_0

Paper: PMC10985870
